Source: Rummagene, which extracts columns of genes from supplementary tables. Genes are given as human symbols even where the study used another organism, and not in the table's order.

Genes (15): BTLA CD27 CD276 CD28 CD40 CTLA4 ICOS IDO1 IL2RB LAG3 TNFRSF18 TNFRSF4 TNFRSF9 VSIR VTCN1
Column: main.nxml--Molecule_expression
Caption: checkpoint molecules, i.e., CD28 and inducible T-cell costimulatory (ICOS), belong to the B7-CD28 superfamily (**Table 1**)  Checkpoint targets with different effects and its pathwaysCD27CD28CD40CD122CD137OX40GITRICOSA2ARB7-H3B7-H4BTLACTLA-4IDOKIRLAG3Nicotinamide adenine dinucleotide phosphate NADPH oxidase isoform 2 (NOX2)PD-1TIM-3VISTASialic acid-binding immunoglobulin-type lectin (SIGLEC)

Paper: PMC8546663
